Paper: PMC7035774
Gene lists read by software from the paper's tables and supplementary files (Rummagene). Names were converted to human gene symbols, whatever the organism studied; row order is not kept.

Column: 12917_2020_Article_2287.nxml--Control_No
Caption: Table **3**  Epidemiological data of 16 healthy dogs (C)C1C2C3C4C5C6C7C8C9C10C11C12C13C14C15C16
Genes (10): C7, C5, C12orf57, C9, C4A, C6, PLAC8, SUPT20H, C3, C2
